Paper: PMC11985180
Source: Rummagene, which extracts columns of genes from supplementary tables. Genes are given as human symbols even where the study used another organism, and not in the table's order.

Column: tcr-14-03-1799-supplementary.pdf-1-Exposure
Genes (6): CRY2, HDAC2, NR1H3, PPARGC1A, PPP1CB, TNFRSF11A

Column: tcr-14-03-1799-supplementary.pdf-2-Exposure_Outcome
Genes (5): CRY2, HDAC2, PPARGC1A, PPP1CB, TNFRSF11A
